Paper: PMC6304081
Gene lists read by software from the paper's tables and supplementary files (Rummagene). Names were converted to human gene symbols, whatever the organism studied; row order is not kept.

Column: dddt-13-103.nxml--Polysaccharide_content_of
Caption: cicadae and P. cicadae were used for sample preparation and measurement by UV spectrophotometry. **Table 3**  Polysaccharide contents of ten batches each of C. cicadae and P. cicadae (n=2)62.07±10.95**S12S13S14S15S16S17S18S19S20
Genes (7): RPS17, RPS16, RPS13, RPS19, RPS20, RPS18, RPS15
